Paper: PMC4284806
Gene lists read by software from the paper's tables and supplementary files (Rummagene). Names were converted to human gene symbols, whatever the organism studied; row order is not kept.

Column: ncomms6619-s5.xlsx-Suppl_Data_4-Supplementary_Data_4_Percentages_of_regions_containing_predicted_binding_sites_in_each_DMR_group_and_enrichment_over_total_DMRs
Caption: Supplementary Data 4Percentages of regions containing predicted binding sites in each DMR group and enrichment over total DMRs
Genes (23): CREB1, E2F1, FOXA1, FOXD1, FOXI1, FOXO3, INSM1, IRF1, MEF2A, NFE2L2, NFIL3, NFKB1, NFYA, NHLH1, NKX3-1, RELA, RREB1, SOX9, SRY, STAT1, TBP, TEAD1, TF
